Gene lists read by software from the paper's tables and supplementary files (Rummagene). Names were converted to human gene symbols, whatever the organism studied; row order is not kept.

Genes (14): ALDOA GAPDH SLC2A1 ENO1 PGAM1 LDHA PGK1 PFKP GPI HK2 PFKM PFKL PKM TPI1
Column: Table_1.xls-Sheet1-Fig_2A
Caption: Click here for additional data file

Paper: PMC8281930
